Paper: PMC8110980
Source: Rummagene, which extracts columns of genes from supplementary tables. Genes are given as human symbols even where the study used another organism, and not in the table's order.

Column: 41467_2021_22875_MOESM4_ESM.xlsx-Fig_5b-Unnamed_0; 41467_2021_22875_MOESM4_ESM.xlsx-Fig_5b-Probe
Genes (13): IL22 CCR6 CCR5 IL17F IL17A IL23A IL22RA1 IL6 IL22RA2 TGFB1 RORC IL17RC IL17RA

Column: 41467_2021_22875_MOESM4_ESM.xlsx-Supplementary_Fig_3C-Symbol
Genes (633): CIITA IKBKE LTBP1 TAPBPL EPHA7 ICOS TNFSF13 TAFA2 XCL1 DUSP5 EFNB1 FCGRT HLA-B PDGFRA CLEC7A TAFA3 PLOD3 MMP11 CD4 UBXN1 HLA-DMA CHIT1 MICB BGN MMP7 IL18 IRF6 F2R SMAGP IL20RA PDGFRB ETV4 CD34 GPC1 S100A8 NKIRAS2 IL2RG IFIT2 SEMA3C ARG2 NLRP10 TICAM2 IL3RA FCGR2B P4HB ANGPT4 IRF4 ACKR2 ICOSLG CTNNB1 TNFSF18 IRF3 SPRY2 PPARG TICAM1 RUNX3 MITF THRA TLR8 BMPR1A IFNA5 RARG PTAFR LCK S100P IDO1 SEMA3E IRF8 NRP1 CEACAM5 CADM4 SOD1 GZMA JAM2 TACR1 CD200R1 CADM2 TNFSF4 EFNA3 SEMA6B CX3CR1 MMP14 MET PSMB8 ACVR1C NLRP12 PLAU TNFSF14 ITGAL MMP9 TIMP1 TP53 LCP2 MMP2 DDR2 IL1R2 S100A7A FCGR3A CTSB MAP3K8 CX3CL1 CTSL IFNA14 NDUFS3 IL4R IDH1 SEMA3A IER3 IL22RA1 TAP1 TNFRSF14 CDH2 CCL4 IGF2R PLOD1 EPHA5 SEMA3D CD3E HSPA1A CRP FREM1 ACVR2B CD244 MPL SORT1 SDC4 HFE S100A1 CXCR6 ACO2 IKBKB HGF IFNGR1 NLRC4 LRRK1 TGFBR1 IL2RB IRAK3 SLIT1 CERCAM IL2 IL13RA2 CASP1 IL1RN EGR1 BID TNFRSF1B CD28 NKRF IL36RN THBS1 TNFRSF12A ESAM HLA-DOB CCL7 CHUK OLR1 NLRP3 ECM1 FADD ITGAV PPBP CEACAM20 MSR1 CXCR2 LRP1 SLIT2 FGFRL1 CD44 SYK IKZF1 CEACAM1 CCL25 KLF4 CANX EPHB3 CASP3 LTA IL6 TLR7 EFEMP1 ITGAM MUC4 TNFSF15 CD74 TLR3 KIT SEMA4B TNFAIP3 TNFRSF17 EFNA2 BMPR1B CLEC4E CCR2 HSP90AA1 ITGAX ALCAM CD200 IL36B ICAM1 EPHA4 MCAM CXCL9 MIA AMIGO2 MIF JAML CCL21 DDX60 IL17F IFI30 S100A10 ECM2 PYCARD EPHB6 F2RL1 MMP12 FGFR4 CD109 CD8B COX5A SSTR2 SEMA3F SELL TNFRSF13B RFX5 IL33R SPN CD22 SPI1 SAA2 TEC CEACAM3 SMURF2 NFATC4 TCF4 CCR7 IL17RA IL13RA1 CXCL10 IRF7 POLR1B BCAM MMP28 FAS TGFB1 RPLP0 IL34 IL17RE CD81 IL18R1 POLR2A CXCL13 ETV5 TNFRSF19 PLA2G2A IRF1 PROCR DIPK1B P4HA2 TIMP4 IL17RC SOCS1 IFNE GRN CD247 CCL20 ACVR2A TNFRSF1A DKK2 MMD2 TRIM46 RBP5 ADGRE1 NOTCH2 CYLD HLA-E CXCL17 DHX58 RELA CXCR1 CR2 NLRP9 CERK NFKBIB IL24 CCL2 MMP20 NOS2 CXCL12 SELP PSME2 CTLA4 PSME1 EDN1 TNFSF11 ICAM2 NLRP4 TGFBR3 TUBB NFYA CDH1 IFIH1 SDC3 TCF7L2 THAP12 PLOD2 SEMA5A MADCAM1 NRP2 FGFR1 PRF1 CARD11 ERAP1 CLTC SMAD3 NLRP2 CD3D S1PR2 LAG3 IFNGR2 IL10RB IFNAR2 IL36R RARB CCR5 MAFF EED ROBO1 NFKB1 DUSP6 NKIRAS1 NAIP FCER1G PTGS2 PDCD1LG2 IL36G FLT1 TLR4 CCN1 HCK CRADD TLR6 PLAUR CD209 SEMA6D IL1RAP OGDHL MIEF1 SDC2 ANOS1 ZAP70 TNFRSF10B FOXO3 IL21R IFIT1 CCL8 CTSE SDC1 TNFRSF25 CLEC6A IFNA1 REG3G ROBO3 CD68 LEPR RELB ADA CCL27 EPHA3 SEMA4A EPHB1 CEACAM16 MAP3K14 IL9 IL1R1 LY96 C3 TRIM5 SEMA4G IL36A CXCL11 LPA CD80 SEMA7A FGFR3 PGLYRP1 BECN1 SLAMF6 FAP VCAM1 SEMA4D PGLYRP4 MMP15 IRAK1 CD19 TIE1 VIM EFNA5 IL2RA MMP1 MMP19 LDHA TNF ARG1 CXCL14 CXCL5 CCL24 EFEMP2 TNFSF12 TAPBP FOXP3 IKBKG DDX17 PDCD1 CCL19 PTEN IGF1R IL21 CYCS IL15 FOXO1 LMBR1 MMP13 TANK TNFSF10 P4HA1 SIX2 EPHA1 PPARGC1A IL17RD CALR NFATC2 PSMB10 MR1 IL7 CD72 PTPRC GAPDH IL15RA FGFR2 LUM FOSL1 BMPR2 FREM2 UBR1 MMP3 FGF10 TNFRSF11B ALAS1 MUC5AC PECAM1 CD1D NFAT5 ACKR4 IL23R CD8A TLR9 LRRK2 CDH3 LBP IL7R MARCO CXCL3 CD48 IRF2 EPHA2 HLA-DQB1 MMP8 CD274 PGK1 TRPC4AP EDN2 ANGPT1 THRB IFNA7 CD1B LEP NFYB CXCR4 RPL19 IFNB1 IRF9 DLL4 CD86 IL18RAP IL5RA RAC2 IFIT3 CCL1 ETV1 IFNAR1 XBP1 IDH3A IL6ST CD14 NFATC1 ITGB2 VCAN TNFRSF4 SOCS3 EPHB2 IL33 TRAF3 TAP2 ROBO2 ECD ANGPT2 IL16 S100Z S100A11 HLA-DOA HLA-F INSR ICAM4 TGFBR2 SKIC2 LTBR NFATC3 CTSS HLA-DQA1 IREB2 CMA1 RIGI AOC3 ULBP1 TAFA4 TIMP3 SPRY4 CSRP1 HLA-G PDIA3 CCR3 MYD88 CADM1 CKLF SLAMF1 NOTCH1 ACTB TAFA1 S100A14 NOD1 AIM2 JAM3 CCR1 NFYC CELA1 LIMS1 HPRT1 IL18BP GZMB SLPI IL10RA SEMA3B EFNA4 TIMP2 IL11 SEMA4F DSTYK CCL3 TNFRSF18 CCL5 VEGFA RARA KDR F11R IFNK TLR2 CD3G SEMA6A GPX1 IFNLR1 FURIN IL1B CYBB S1PR1 NLRC3 CTSG LIFR LY75 TRIM27 S100B NFKBIZ BST2 S100A13 CASP4 IL38 CXCL1 IFNA6 TK2 EDN3 NCAM1 FLT4 CYBA S100A6 CHL1 FGF2 HLA-DMB IRF5 NFKBIE SP1 OGFR IL1A SEMA4C TNFRSF21 CCL17 PTK2 MALT1 CXCL2 EFNA1 DAXX STAT1 PJA1 WNT5A DDR1 PSME3 TLR1 EFNB2 CCL22 CXCL16 XCR1 PSMB9 ZC3HAV1 IFITM1 EPHB4 NFKBIA CD40 CCL11 STAT3 HAVCR2 TNFRSF11A IL6R CSF1R

Column: 41467_2021_22875_MOESM4_ESM.xlsx-Supplementary_Fig_3D-Symbol
Genes (589): CD48 EFNB1 CRADD FOXP3 IRF7 CCL19 CERCAM TAFA3 NFKB1 LTBR MR1 SPRY2 TIMP1 CX3CL1 HLA-DOB CCL8 CCL3 NFYB TLR5 ITGAL ETV1 FCGRT DUSP5 CD44 IFNAR2 PDCD1 PJA1 IKBKE FLT4 BMPR2 FGF2 CD19 MMP19 OGDHL LCP2 PPARG FOXO3 BCAN IKBKB CD1D IL1R2 DKK2 IL38 LRP1 GUSB CXCL12 OGFR TGFB1 MADCAM1 MAP3K8 GAPDH CARD11 SIX2 SDHA KDR SDC3 ULBP1 EFNB3 HLA-DOA RIGI CTSB SDC2 TAPBPL TP53 MMP28 REG3G TNFSF9 SDC1 PROCR CSF1R C3 TLR4 TNFSF11 DIPK1B IL7R CXCL17 SEMA3D CYLD F2R P4HA1 CXCR6 IL1A RAC2 DDX60 PLAU ETV4 ICOS EPHA4 CLEC7A CMA1 S100A6 IL18 TLR2 JAM2 CCL1 MMP8 SELL CXCL10 CALR LUM EFEMP2 THAP12 ICAM4 PGLYRP3 CSRP1 NOD1 MMP11 TNFSF18 CD81 HLA-E CCL17 NFATC1 NKIRAS1 IL11 DDX17 IL22RA1 MMP1 TNFSF13B TNFSF14 BCAM IGF1R IRF2 S1PR1 TLR8 IFNA7 IFI30 CEACAM16 MMP14 IL5RA PPARGC1A IL16 SMURF2 IL31RA OLR1 TLR9 NKRF MIF BST2 BMPR1B SEMA6B NFKBIZ PLOD1 SEMA4F CCR5 DSTYK NFKBIA NRP1 IER3 ERAP1 CD3G MMD2 HLA-DQA1 EFNA2 TRAF3 PTK2 NLRP2 IFNAR1 TNFRSF11A IL3RA FAP CLEC4E F2RL1 IRF9 THRA PDGFRB PSMB10 DHX58 NOS2 IL15RA IL17RC BECN1 CCL7 CXCR4 IL1R1 BATF3 IL17RD GPX1 TNFRSF12A HLA-F TICAM1 ACO2 SEMA3C TNF TLR6 RELA CXCL11 LAG3 TCF4 IRF1 PRF1 SEMA3F CD1B CDH3 G6PD CERK SEMA3B DDR1 NKIRAS2 IRF3 ICOSLG NFAT5 CASP1 SEMA6D IL1RN PTGS2 FCER1G S100A10 EPHB6 TNFSF10 IL20 CCL5 ICAM1 HSPA1A CCL22 ITGAX CD200 CD14 CD74 CHL1 AIM2 ESAM IFIT1 IL1RAP TEC CCR7 IL15 GZMB SEMA3E IL6 EPHA3 RBP5 CEACAM1 SEMA6A FAS SLAMF6 IL18R1 PGLYRP1 LIMS1 COX5A CD28 RFX5 CD274 EFNA1 MYD88 IRF8 PDIA3 HCK ROBO3 ZAP70 GZMA IL13RA1 IL36G NOTCH1 IL33 NFATC3 CASP3 NFATC4 CCL24 MMP12 EPHB4 FCGR3A ETV5 NRCAM CD40 GPC1 ADA NLRP3 EPHA7 MMP13 PLOD2 NFYC IFNLR1 CCL21 SEMA4G LY96 CELA1 SP1 CD34 CDH2 LRRK1 IDH3A SEMA3A IL2RA PLAUR TNFRSF18 IRF5 HLA-DMA KLF4 DDR2 NOTCH2 IL13RA2 IL36R CCL11 ITGAE XBP1 IFNK S1PR2 CXCL5 TRIM27 SKIC2 CD209 CD247 NFKBIE VCAN HLA-DQB1 IL10RB ECM2 F11R TRPC4AP IL10RA EFNA4 IKBKG IL34 CADM2 XCL1 GRN SLAMF7 TCF7L2 CXCL2 CYBA CD8A FGFR3 SELP S100A11 NFYA PSMB8 BGN MSR1 TNFRSF25 IL21R HPRT1 TAP2 IL33R TNFRSF19 PDGFRA TNFRSF11B CTLA4 LTBP1 IREB2 VIM P4HA2 DAXX CYBB TNFSF13 IFITM1 NRP2 TLR7 SEMA5B CCR1 FOXO1 ACTB ANGPT1 IL2RB SOCS1 SEMA4C CTSL IRAK3 CANX UBXN1 CXCL14 FADD IFIH1 EFNA3 FOSL1 AOC3 IL18RAP ZC3HAV1 TNFRSF4 ADGRE1 AMIGO2 SLIT2 SMAD3 SORT1 IFIT3 IL9 PECAM1 SEMA4D INSR CLTC SLIT1 PLOD3 IL27RA LEPR ARG1 HLA-G LY75 S100A7A POLR1B S100P EPHA2 ITGB2 IDH1 IL6R ITGAM IRF6 TIE1 IL6ST LMBR1 SPRY4 SYK MET TAP1 S100A9 PTAFR HSP90AA1 JAML TIMP2 SMAGP CD68 TNFRSF13B TNFRSF9 IRAK1 ANGPT4 RPL19 FCGR2B MICB SOD1 MAP3K14 P4HB RARB LRRK2 LBP BMPR1A DUSP6 LCK CD80 DLL4 TEK TNFAIP3 TGFBR1 IFNGR1 CD200R1 ACVR2B MUC5AC CADM1 ROBO1 PTPRC CXCL1 VCAM1 CADM4 FURIN TNFRSF1A LDHA STAT1 CD109 IL36A CTSS CCL4 SDC4 TACR1 VEGFA CXCL9 CASP4 TANK MMP9 TGFBR2 IRF4 STAT3 EFEMP1 ALCAM CD4 THBS1 EPHA1 FGFRL1 SEMA4A UBR1 EFNA5 SOCS3 CCR2 EDN1 HLA-DMB CLEC6A MIEF1 IL17RA CCR3 IL4R TLR1 RARA NAIP CX3CR1 NLRC4 HFE RELB IL24 IKZF1 SEMA5A IDO1 CTSE PTEN S100B ACVR2A TNFRSF21 PYCARD EGR1 NFKBIB FGFR1 CD72 CD3D SPI1 MAFF IFIT2 PGLYRP4 NCAM1 TIMP3 S100A8 FREM1 TAPBP TK2 EPHB2 WNT5A NLRP12 PDCD1LG2 IL18BP TLR3 TNFRSF10B TNFRSF17 MMP2 S100A1 NFATC2 RPLP0 S100A13 JAM3 CXCL16 CKLF ARG2 SEMA7A IL2RG CTSG CCL25 HGF IL1B CCL27 PSME3 TNFRSF1B TNFSF12 S100A14 EED PSMB9 PGK1 TGFBR3 BID IL17RE PPBP LPA ITGAV PSME2 RARG GRAP2 TICAM2 PSME1 CD86 SEMA4B MMP15 EFNB2 CCL2 NLRC3 EPHA5 CCN1 CCR10 CDH1 LILRB3 LIFR FLT1 MALT1 MITF ANGPT2 MMP3 SPN CD22 IFNGR2 POLR2A CXCL3 CHUK SLPI MCAM CXCL13 ECD CXCR2 HAVCR2 TNFRSF14 SSTR2 IGF2R ICAM2 NDUFS3 CD3E ECM1 CTNNB1 CIITA EPHB3
